Source: Rummagene, which extracts columns of genes from supplementary tables. Genes are given as human symbols even where the study used another organism, and not in the table's order.

Genes (21): CASP8, TMBIM6, CYCS, BCL2, CASP2, BAD, BCL2L1, HRK, BCL2L14, PAX3, BAK1, SIVA1, BAX, PMAIP1, RAF1, BIK, VDAC1, CFLAR, BID, BCL2L11, BBC3
Column: medicina-58-01663.nxml--Gene_Symbol
Caption: of the BCL-xL interactome that were provided from the GeneMania portal are shown in **Table 1**  Gene symbols and description of the BCL-xL interactome membersBCL2L1BCL2BIDBAK1BAXBADRAF1BCL2L11BIKCASP8CASP2PAX3CFLARHRKPMAIP1TMBIM6BBC3VDAC1CYCSSIVA1BCL2L14

Paper: PMC9698957
